Source: Rummagene, which extracts columns of genes from supplementary tables. Genes are given as human symbols even where the study used another organism, and not in the table's order.

Genes (18): AARD ANKRD23 ARHGAP18 CAVIN3 CYGB DDR1 EIF1 FRAS1 GUSB HSPB8 IL20 NGB PLEKHG5 RDM1 TAL1 UBQLNL USP3 YARS1
Column: ncomms11173-s3.xlsx-Suppl_Table2_customGeneSets_gmt-Unnamed_259
Caption: Supplementary Data 2Brain disorders gene sets and genes. Differentially expressed gene lists were mined from the indicated publication or PubMed identifier (PMID)

Genes (17): ATP5MC2 CAMKV CPLX1 DDR2 DSG1 GATAD2A MGAT4B OR14C36 PI4K2A PPP1R13L RIN1 SH3YL1 SLITRK5 ST3GAL5 TSPAN9 UTF1 VASH1
Column: ncomms11173-s3.xlsx-Suppl_Table2_customGeneSets_gmt-Unnamed_260
Caption: Supplementary Data 2Brain disorders gene sets and genes. Differentially expressed gene lists were mined from the indicated publication or PubMed identifier (PMID)

Genes (18): ARHGEF6 C2CD2 CACNG8 CRB3 CRELD1 DDX18 FYN GLIS2 GPD2 INSIG2 IRAK1 KYNU LGALS7 MGST1 OAT RIT2 STX1A TBC1D25
Column: ncomms11173-s3.xlsx-Suppl_Table2_customGeneSets_gmt-Unnamed_261
Caption: Supplementary Data 2Brain disorders gene sets and genes. Differentially expressed gene lists were mined from the indicated publication or PubMed identifier (PMID)

Genes (17): ADAM8 ADAMTS1 CALCR CCDC92 CEP170B CHST11 DDX21 GPT2 KBTBD11 KCNJ8 LENEP LPCAT4 MICOS10 NGB SIGIRR SPHK2 SYT6
Column: ncomms11173-s3.xlsx-Suppl_Table2_customGeneSets_gmt-Unnamed_262
Caption: Supplementary Data 2Brain disorders gene sets and genes. Differentially expressed gene lists were mined from the indicated publication or PubMed identifier (PMID)

Genes (18): ARHGEF7 CIB1 CST9 DDX27 E2F1 ELOA FABP4 GDF10 ITPKA LTBP1 MYG1 NOL11 PLEKHA7 PVALB PYY SLC7A14 TCP1 UBL4A
Column: ncomms11173-s3.xlsx-Suppl_Table2_customGeneSets_gmt-Unnamed_263
Caption: Supplementary Data 2Brain disorders gene sets and genes. Differentially expressed gene lists were mined from the indicated publication or PubMed identifier (PMID)

Genes (18): BCCIP CIMAP3 DDX6 ENO1 FLVCR2 GPR84 ITSN1 MMD NACA OR13A1 PLCH2 RHOBTB3 SAMD10 SLC25A1 SLC35F4 SMPDL3A TMEM268 ZFYVE27
Column: ncomms11173-s3.xlsx-Suppl_Table2_customGeneSets_gmt-Unnamed_264
Caption: Supplementary Data 2Brain disorders gene sets and genes. Differentially expressed gene lists were mined from the indicated publication or PubMed identifier (PMID)

Genes (17): C2CD2L CLTA CTSH DEFA4 GPR12 KLKB1 LKAAEAR1 LSM14A MYF5 NBL1 NHS NUP50 OCIAD2 PDE4D SEMA4A SIX1 USP2
Column: ncomms11173-s3.xlsx-Suppl_Table2_customGeneSets_gmt-Unnamed_265
Caption: Supplementary Data 2Brain disorders gene sets and genes. Differentially expressed gene lists were mined from the indicated publication or PubMed identifier (PMID)

Genes (17): AFDN BAZ1A CAPRIN2 DGCR6 GCG HOOK1 KHDRBS3 LAMP2 OPCML PHF10 RAB25 RAC3 RUFY3 SFXN3 TFCP2L1 TMEM176A TOGARAM2
Column: ncomms11173-s3.xlsx-Suppl_Table2_customGeneSets_gmt-Unnamed_266
Caption: Supplementary Data 2Brain disorders gene sets and genes. Differentially expressed gene lists were mined from the indicated publication or PubMed identifier (PMID)

Genes (18): ADAMTSL1 C11orf91 CACNA1A CDR2 DGKG EMP3 GJC3 GRM7 KCNIP4 KCTD15 MAPK6 PBX1 PCLO PTRH1 SNCB TLX2 TSPAN31 VEGFC
Column: ncomms11173-s3.xlsx-Suppl_Table2_customGeneSets_gmt-Unnamed_267
Caption: Supplementary Data 2Brain disorders gene sets and genes. Differentially expressed gene lists were mined from the indicated publication or PubMed identifier (PMID)

Genes (18): ATP6V1G2 C9orf153 CMTM3 DHFR FMO2 HELZ2 LY9 LYPD1 MTHFD2 NINJ1 NOMO1 OR13A1 OR5B12 PIK3R1 SEMA4F SLC6A2 STARD4 UCHL1
Column: ncomms11173-s3.xlsx-Suppl_Table2_customGeneSets_gmt-Unnamed_268
Caption: Supplementary Data 2Brain disorders gene sets and genes. Differentially expressed gene lists were mined from the indicated publication or PubMed identifier (PMID)

Genes (17): ABCG4 ACTR3 AOC1 APLP1 DHODH GPR171 GRK5 MAPK12 OLA1 P3H2 PLIN3 PRKCZ SELENOP THSD4 TRIOBP UNC5D ZNF385A
Column: ncomms11173-s3.xlsx-Suppl_Table2_customGeneSets_gmt-Unnamed_269
Caption: Supplementary Data 2Brain disorders gene sets and genes. Differentially expressed gene lists were mined from the indicated publication or PubMed identifier (PMID)

Genes (17): ADI1 ARSB ATP6V1B2 C2CD4A DIAPH2 MYO7A NES PABPC1 PTMA RAB1A SH3BGRL SLC13A3 SLC16A4 TMEM121B TSPAN15 ZNF25 ZNF519
Column: ncomms11173-s3.xlsx-Suppl_Table2_customGeneSets_gmt-Unnamed_270
Caption: Supplementary Data 2Brain disorders gene sets and genes. Differentially expressed gene lists were mined from the indicated publication or PubMed identifier (PMID)

Genes (18): CCL3 CEP68 COL11A1 DICER1 ENTREP2 FAAH GIMAP1 KCNJ15 LDB2 MCUR1 PIM1 PSD2 SEC14L2 TPBG TRNP1 TXNDC15 WASF2 ZNF568
Column: ncomms11173-s3.xlsx-Suppl_Table2_customGeneSets_gmt-Unnamed_271
Caption: Supplementary Data 2Brain disorders gene sets and genes. Differentially expressed gene lists were mined from the indicated publication or PubMed identifier (PMID)

Genes (17): AK2 CCRL2 CPT2 DLEC1 DSC2 EFNA5 EPHA10 LRRC24 PBK PKP2 RBBP5 RETREG2 RTN4RL1 SPRY1 SRSF3 STC1 ZNF621
Column: ncomms11173-s3.xlsx-Suppl_Table2_customGeneSets_gmt-Unnamed_272
Caption: Supplementary Data 2Brain disorders gene sets and genes. Differentially expressed gene lists were mined from the indicated publication or PubMed identifier (PMID)

Genes (17): ASPH DLGAP1 DNTTIP2 E4F1 FGF12 FIGN KCNJ4 LIN28A LRP10 LRRK1 MTMR7 PALLD PFKFB3 RELL1 SERPINC1 SMG6 ZIC4
Column: ncomms11173-s3.xlsx-Suppl_Table2_customGeneSets_gmt-Unnamed_273
Caption: Supplementary Data 2Brain disorders gene sets and genes. Differentially expressed gene lists were mined from the indicated publication or PubMed identifier (PMID)

Genes (18): ARMC12 ATL1 CDK4 DCLK3 DLG5 FBXW7 GAA GAD1 H2AJ MOBP MTBP PDGFRA PPFIA2 RAB19 RPL4 SLC30A6 TRIM69 ZSCAN5B
Column: ncomms11173-s3.xlsx-Suppl_Table2_customGeneSets_gmt-Unnamed_274
Caption: Supplementary Data 2Brain disorders gene sets and genes. Differentially expressed gene lists were mined from the indicated publication or PubMed identifier (PMID)

Genes (17): BCL11A CDR2 COX8A DLX4 EGR1 HERC1 LIX1 MRPL15 P2RY2 PPBP PRDX1 PTK2B PTTG1IP RFX3 SPIDR TAS2R10 ZFP41
Column: ncomms11173-s3.xlsx-Suppl_Table2_customGeneSets_gmt-Unnamed_275
Caption: Supplementary Data 2Brain disorders gene sets and genes. Differentially expressed gene lists were mined from the indicated publication or PubMed identifier (PMID)

Genes (18): CORO2A DMC1 EPN3 GLB1 LINGO1 MCRIP2 MEN1 NKRF OR5B12 PYGM RGS3 RUNX2 SLC2A13 SLC7A2 SOCS3 TOMM7 TSHZ1 WASF1
Column: ncomms11173-s3.xlsx-Suppl_Table2_customGeneSets_gmt-Unnamed_276
Caption: Supplementary Data 2Brain disorders gene sets and genes. Differentially expressed gene lists were mined from the indicated publication or PubMed identifier (PMID)

Genes (17): ABHD4 ADAP1 C1QB CALB2 CENPI CRISPLD1 DMD GNG3 GRSF1 IQCC NFKB1 PNLIP RNASE1 SERPINE1 SIDT2 SPRR1A TCF7L2
Column: ncomms11173-s3.xlsx-Suppl_Table2_customGeneSets_gmt-Unnamed_277
Caption: Supplementary Data 2Brain disorders gene sets and genes. Differentially expressed gene lists were mined from the indicated publication or PubMed identifier (PMID)

Genes (17): ARHGEF11 C12orf71 DGAT2 DMPK FFAR1 GJB2 GJC2 LIN7B MCF2L MID1 MT3 PGR PLEKHB1 PTPN21 RPL18 SOAT1 SULT4A1
Column: ncomms11173-s3.xlsx-Suppl_Table2_customGeneSets_gmt-Unnamed_278
Caption: Supplementary Data 2Brain disorders gene sets and genes. Differentially expressed gene lists were mined from the indicated publication or PubMed identifier (PMID)

Genes (16): BCL6 CAMK1 CHMP1A DECR1 DHFR DMWD GPRASP1 KLC4 OR8A1 OTUB1 RAPGEF4 SLC34A1 SNTB2 SOWAHC TMEM43 TXNRD1
Column: ncomms11173-s3.xlsx-Suppl_Table2_customGeneSets_gmt-Unnamed_279
Caption: Supplementary Data 2Brain disorders gene sets and genes. Differentially expressed gene lists were mined from the indicated publication or PubMed identifier (PMID)

Genes (16): ASIC2 CD68 DNAJB2 FNBP1 FOSL2 LAP3 MAFF OTUB1 PCDHA11 POMT1 SEMA5A STIM2 TCEAL9 TUBB WBP1 ZNF121
Column: ncomms11173-s3.xlsx-Suppl_Table2_customGeneSets_gmt-Unnamed_280
Caption: Supplementary Data 2Brain disorders gene sets and genes. Differentially expressed gene lists were mined from the indicated publication or PubMed identifier (PMID)

Genes (17): AKT3 CHAF1B DNAJC4 ECE1 FGR GPER1 IRAK4 MAGEE1 MPHOSPH8 NDST1 NHLH1 PPIC PTP4A1 RUFY3 SEPTIN4 TMPRSS2 USE1
Column: ncomms11173-s3.xlsx-Suppl_Table2_customGeneSets_gmt-Unnamed_281
Caption: Supplementary Data 2Brain disorders gene sets and genes. Differentially expressed gene lists were mined from the indicated publication or PubMed identifier (PMID)

Genes (17): CAMSAP2 CEL CEND1 CHPT1 CLEC5A CRMP1 DONSON GLA H4C9 HERC5 IL24 KLHDC8A PHC2 RAB11FIP3 RARB RYR1 SLC17A7
Column: ncomms11173-s3.xlsx-Suppl_Table2_customGeneSets_gmt-Unnamed_282
Caption: Supplementary Data 2Brain disorders gene sets and genes. Differentially expressed gene lists were mined from the indicated publication or PubMed identifier (PMID)

Genes (18): AGAP2 BCL6 DGKI DNAJB1 DPYSL3 F13B KANK1 MAPK11 MORN2 NUDT19 OAS3 OGDHL PFKFB3 PON2 SNCB STOX1 TAGLN ZNF554
Column: ncomms11173-s3.xlsx-Suppl_Table2_customGeneSets_gmt-Unnamed_283
Caption: Supplementary Data 2Brain disorders gene sets and genes. Differentially expressed gene lists were mined from the indicated publication or PubMed identifier (PMID)

Genes (17): DRD2 EIF4G3 ERC2 FAS GABRA1 GNPTAB GSTM1 HADHB HS3ST1 ITIH3 KCNQ5 NUP214 OR51F2 PLEKHH3 PPP1R7 RAB15 VSTM2A
Column: ncomms11173-s3.xlsx-Suppl_Table2_customGeneSets_gmt-Unnamed_284
Caption: Supplementary Data 2Brain disorders gene sets and genes. Differentially expressed gene lists were mined from the indicated publication or PubMed identifier (PMID)

Genes (16): ALDH1L1 ASAH1 BATF3 CDH16 CPLX1 CRTAP DSC3 FGF9 HSF2BP MKX MTMR6 PHYHIP PPIP5K2 PPP1R42 RNF208 SNTB1
Column: ncomms11173-s3.xlsx-Suppl_Table2_customGeneSets_gmt-Unnamed_285
Caption: Supplementary Data 2Brain disorders gene sets and genes. Differentially expressed gene lists were mined from the indicated publication or PubMed identifier (PMID)

Genes (17): AGBL5 AP2M1 BEX4 DRD1 DSP ETNK2 FAM216A FAS FKBP1A LRP10 NPTN OR4C12 ROBO3 SDC1 SERTAD4 SIRPG STRC
Column: ncomms11173-s3.xlsx-Suppl_Table2_customGeneSets_gmt-Unnamed_286
Caption: Supplementary Data 2Brain disorders gene sets and genes. Differentially expressed gene lists were mined from the indicated publication or PubMed identifier (PMID)

Genes (17): A2M ASAP3 BSN CDC6 DTNA FAM149A GCA GNB2 IRX3 LRP11 MAP3K3 MORF4L2 SEC61B SLC9A6 TMCC2 UNC5A ZFP36
Column: ncomms11173-s3.xlsx-Suppl_Table2_customGeneSets_gmt-Unnamed_287
Caption: Supplementary Data 2Brain disorders gene sets and genes. Differentially expressed gene lists were mined from the indicated publication or PubMed identifier (PMID)

Genes (16): CBLN1 CDK5R2 DNASE1L1 DUSP9 ELK1 HTATSF1 KCNG3 KRT20 LANCL2 MICAL2 NDRG4 OIT3 OR8K3 SPATA13 TAGLN2 ZNF653
Column: ncomms11173-s3.xlsx-Suppl_Table2_customGeneSets_gmt-Unnamed_288
Caption: Supplementary Data 2Brain disorders gene sets and genes. Differentially expressed gene lists were mined from the indicated publication or PubMed identifier (PMID)

Genes (15): CDC42EP3 CIAO2A DUT FMO1 FMO2 HPRT1 LRIG1 LY6H MORC4 NFIL3 NPM2 NSF OR7A10 PPP3CA SALL2
Column: ncomms11173-s3.xlsx-Suppl_Table2_customGeneSets_gmt-Unnamed_289
Caption: Supplementary Data 2Brain disorders gene sets and genes. Differentially expressed gene lists were mined from the indicated publication or PubMed identifier (PMID)

Genes (17): ABCF2 ATP5MK B4GALNT1 BBLN CCN5 DNAJB1 DTNB E2F5 HEATR1 HSPB1 NTRK2 OR5H1 PAPOLA POLR3H PPP1R1B PQBP1 RRH
Column: ncomms11173-s3.xlsx-Suppl_Table2_customGeneSets_gmt-Unnamed_290
Caption: Supplementary Data 2Brain disorders gene sets and genes. Differentially expressed gene lists were mined from the indicated publication or PubMed identifier (PMID)

Genes (17): C11orf87 CHST5 CYP2J2 ECE1 EFCC1 FUNDC2 LRFN1 MMP21 NECAB2 NTRK2 RBMS1 RPS3 SCG5 SLC6A1 SMCP TMEM260 UNC45B
Column: ncomms11173-s3.xlsx-Suppl_Table2_customGeneSets_gmt-Unnamed_291
Caption: Supplementary Data 2Brain disorders gene sets and genes. Differentially expressed gene lists were mined from the indicated publication or PubMed identifier (PMID)

Genes (16): AP2M1 BEND6 CERK CFAP20 CRABP2 CYP19A1 ECM2 EGLN3 LY96 NTRK2 PDE4D PKN1 PLCD1 RNF13 STK3 TSPAN32
Column: ncomms11173-s3.xlsx-Suppl_Table2_customGeneSets_gmt-Unnamed_292
Caption: Supplementary Data 2Brain disorders gene sets and genes. Differentially expressed gene lists were mined from the indicated publication or PubMed identifier (PMID)

Genes (15): ALOX15 ASCC3 CR1 EDAR ELAPOR1 ENTREP1 EPB41L1 LHFPL2 OR8H1 RARB SCCPDH SEL1L3 SERPINA3 SIAE TRIP6
Column: ncomms11173-s3.xlsx-Suppl_Table2_customGeneSets_gmt-Unnamed_293
Caption: Supplementary Data 2Brain disorders gene sets and genes. Differentially expressed gene lists were mined from the indicated publication or PubMed identifier (PMID)

Genes (17): APOL4 ARHGDIG ATP8A1 EDF1 EVPL H4C12 LTBP1 MTNAP1 OR11G2 PALLD PIAS1 PPP1R14B RPRML SP8 SYT5 ZFR ZWILCH
Column: ncomms11173-s3.xlsx-Suppl_Table2_customGeneSets_gmt-Unnamed_294
Caption: Supplementary Data 2Brain disorders gene sets and genes. Differentially expressed gene lists were mined from the indicated publication or PubMed identifier (PMID)

Genes (17): AMPH ANK3 CYRIB EDNRA IL33 IRF7 KERA LHFPL6 MEP1A MGST1 OR5F1 POU6F2 RHOBTB3 RNF26 TAF10 TASP1 TSPO
Column: ncomms11173-s3.xlsx-Suppl_Table2_customGeneSets_gmt-Unnamed_295
Caption: Supplementary Data 2Brain disorders gene sets and genes. Differentially expressed gene lists were mined from the indicated publication or PubMed identifier (PMID)

Genes (16): BBOX1 BMX EEF1A1 FAM177B FHL3 GPR137 KISS1R MGST1 NCAN NLGN2 OBP2A PBXIP1 PHKG2 PTPRF RCE1 ZBTB5
Column: ncomms11173-s3.xlsx-Suppl_Table2_customGeneSets_gmt-Unnamed_296
Caption: Supplementary Data 2Brain disorders gene sets and genes. Differentially expressed gene lists were mined from the indicated publication or PubMed identifier (PMID)

Genes (15): AP3B2 ARPC5 DDX60 EEF1D GALNS GLS KLF15 NMRK1 PAFAH1B3 RGS12 SNCB STK3 SYP TRIM62 ZDHHC2
Column: ncomms11173-s3.xlsx-Suppl_Table2_customGeneSets_gmt-Unnamed_297
Caption: Supplementary Data 2Brain disorders gene sets and genes. Differentially expressed gene lists were mined from the indicated publication or PubMed identifier (PMID)

Genes (16): CADPS2 CD163 CDC42EP2 CDK13 DNA2 EEF1G GMPR KLHDC3 OR10Q1 PIAS2 PRRX1 PRSS27 PTGER1 SOX8 SYN1 VANGL2
Column: ncomms11173-s3.xlsx-Suppl_Table2_customGeneSets_gmt-Unnamed_298
Caption: Supplementary Data 2Brain disorders gene sets and genes. Differentially expressed gene lists were mined from the indicated publication or PubMed identifier (PMID)

Genes (17): A4GNT BMERB1 CCL4 CD151 CUL4A EFEMP1 FBLN1 GMFB IFNA1 INSYN1 KRTCAP2 LITAF MEI4 MLLT11 NOL4 ORC5 TCL1B
Column: ncomms11173-s3.xlsx-Suppl_Table2_customGeneSets_gmt-Unnamed_299
Caption: Supplementary Data 2Brain disorders gene sets and genes. Differentially expressed gene lists were mined from the indicated publication or PubMed identifier (PMID)

Genes (16): ARMCX3 CHL1 CPLX1 CTSA EFEMP2 H4C1 IL3RA ORMDL2 PITX1 PLSCR4 POMGNT2 PRKAG2 RHPN2 RNF180 TREM1 TUBB3
Column: ncomms11173-s3.xlsx-Suppl_Table2_customGeneSets_gmt-Unnamed_300
Caption: Supplementary Data 2Brain disorders gene sets and genes. Differentially expressed gene lists were mined from the indicated publication or PubMed identifier (PMID)

Genes (16): CPT1A CREG1 DUSP16 EFNA1 ERC2 GDPD5 KCNJ15 NSF RAD21 RPL27A SEC14L2 SELPLG SERP1 SMOX SUCLG2 THY1
Column: ncomms11173-s3.xlsx-Suppl_Table2_customGeneSets_gmt-Unnamed_301
Caption: Supplementary Data 2Brain disorders gene sets and genes. Differentially expressed gene lists were mined from the indicated publication or PubMed identifier (PMID)

Genes (15): AGK ATP5PD ATP6V1B2 CHST1 EGF GINS1 HLA-A ICAM1 IFI16 KBTBD4 LYZ PLSCR2 RUNDC3A SNCA TNFRSF1A
Column: ncomms11173-s3.xlsx-Suppl_Table2_customGeneSets_gmt-Unnamed_302
Caption: Supplementary Data 2Brain disorders gene sets and genes. Differentially expressed gene lists were mined from the indicated publication or PubMed identifier (PMID)

Genes (14): ACTL6B CALHM5 DCBLD2 EGFR EMP1 FADS1 FRMPD4 GNAI2 IFITM1 NOLC1 P2RX4 PLTP PRKAR1B RNF182
Column: ncomms11173-s3.xlsx-Suppl_Table2_customGeneSets_gmt-Unnamed_303
Caption: Supplementary Data 2Brain disorders gene sets and genes. Differentially expressed gene lists were mined from the indicated publication or PubMed identifier (PMID)

Genes (16): ACTL6A ADIPOR1 ATOX1 CIB2 CLU COX5B DAB1 DYNC1I1 EGLN2 PPME1 PRR20A RAB11A RALYL RDH5 SCUBE3 SMAP2
Column: ncomms11173-s3.xlsx-Suppl_Table2_customGeneSets_gmt-Unnamed_304
Caption: Supplementary Data 2Brain disorders gene sets and genes. Differentially expressed gene lists were mined from the indicated publication or PubMed identifier (PMID)

Genes (16): ARHGEF6 CBR1 CD151 CGNL1 EHD1 FXYD7 GPR146 HGF HTR1E IGFBP7 LIX1 MUC6 OR6C2 SELENOW SEMA6B SYNGR1
Column: ncomms11173-s3.xlsx-Suppl_Table2_customGeneSets_gmt-Unnamed_305
Caption: Supplementary Data 2Brain disorders gene sets and genes. Differentially expressed gene lists were mined from the indicated publication or PubMed identifier (PMID)

Genes (16): ARHGAP24 CALB1 CLDN1 COXFA4 CTBP1 CYP46A1 DYRK1A EIF2B5 IFNGR1 KIAA1755 NLGN3 NR4A2 OR10D3 SRGN TRO ZNFX1
Column: ncomms11173-s3.xlsx-Suppl_Table2_customGeneSets_gmt-Unnamed_306
Caption: Supplementary Data 2Brain disorders gene sets and genes. Differentially expressed gene lists were mined from the indicated publication or PubMed identifier (PMID)

Genes (15): DCX DDX25 EIF4B GFRA2 GGH GPX4 GRIN2A KLHDC2 LAMA1 LCE1A LIF RFLNB RORB SFPQ TMT1A
Column: ncomms11173-s3.xlsx-Suppl_Table2_customGeneSets_gmt-Unnamed_307
Caption: Supplementary Data 2Brain disorders gene sets and genes. Differentially expressed gene lists were mined from the indicated publication or PubMed identifier (PMID)

Genes (15): ADAMTSL4 ADORA2A AIFM3 CAMK2G EIF5 GDPD1 KRT5 LIX1 NCKIPSD PDLIM5 PIP4K2B PTGFRN RPS6KA4 TRAF3IP2 ZFHX3
Column: ncomms11173-s3.xlsx-Suppl_Table2_customGeneSets_gmt-Unnamed_308
Caption: Supplementary Data 2Brain disorders gene sets and genes. Differentially expressed gene lists were mined from the indicated publication or PubMed identifier (PMID)

Genes (15): ADAM23 ATP12A ATP6V0C COL6A2 CYB561 DCTN1 ELAC1 FOLR1 MAGED1 MANEAL ORM1 PFKP RUNX1 ZC2HC1C ZNF423
Column: ncomms11173-s3.xlsx-Suppl_Table2_customGeneSets_gmt-Unnamed_309
Caption: Supplementary Data 2Brain disorders gene sets and genes. Differentially expressed gene lists were mined from the indicated publication or PubMed identifier (PMID)

Genes (14): ARF1 C1QTNF4 DYNLT2 ELF2 FIBP GPI HAGHL LMOD1 OR4A15 RARRES2 RPN2 RRAGA RTL6 SLC4A2
Column: ncomms11173-s3.xlsx-Suppl_Table2_customGeneSets_gmt-Unnamed_310
Caption: Supplementary Data 2Brain disorders gene sets and genes. Differentially expressed gene lists were mined from the indicated publication or PubMed identifier (PMID)

Genes (16): CCL11 CDK17 DNER ELF4 FRMD4A KRT222 LPP METAP1 NANS NDRG2 NTRK2 PLK2 SLC25A33 SLC28A3 SNRPA TMX1
Column: ncomms11173-s3.xlsx-Suppl_Table2_customGeneSets_gmt-Unnamed_311
Caption: Supplementary Data 2Brain disorders gene sets and genes. Differentially expressed gene lists were mined from the indicated publication or PubMed identifier (PMID)

Genes (17): ARPC5L ASIC1 ATP1A1 CAMK1 CDK18 DAAM2 EFNA1 ELK1 FCN3 KRT14 MERTK MPP1 PIP5K1B RBMS3 TGFBR3 XPC ZC3H4
Column: ncomms11173-s3.xlsx-Suppl_Table2_customGeneSets_gmt-Unnamed_312
Caption: Supplementary Data 2Brain disorders gene sets and genes. Differentially expressed gene lists were mined from the indicated publication or PubMed identifier (PMID)

Genes (17): ADD2 ASPHD2 ELAC2 ELSPBP1 EZR F2R GARNL3 GNG2 GNG4 GRIN2A HAVCR1 KCNIP4 KMT2A OAF TRHDE TTYH2 WDR87
Column: ncomms11173-s3.xlsx-Suppl_Table2_customGeneSets_gmt-Unnamed_313
Caption: Supplementary Data 2Brain disorders gene sets and genes. Differentially expressed gene lists were mined from the indicated publication or PubMed identifier (PMID)

Genes (17): AKAP5 DSE E2F1 EML2 FADS2 GPR146 HNRNPC LY75 MOAP1 NOS2 OR5T1 PRMT2 RELA SACK1E SLC7A8 TMEM214 VSTM2A
Column: ncomms11173-s3.xlsx-Suppl_Table2_customGeneSets_gmt-Unnamed_314
Caption: Supplementary Data 2Brain disorders gene sets and genes. Differentially expressed gene lists were mined from the indicated publication or PubMed identifier (PMID)

Genes (17): AFG3L2 BRD4 EMP1 FBXW10B FXYD6 GHITM IDH3G IFITM3 PAQR9 PHKA2 PRL SHMT2 SYDE1 TAS1R1 TOR3A TUBA1A YIPF6
Column: ncomms11173-s3.xlsx-Suppl_Table2_customGeneSets_gmt-Unnamed_315
Caption: Supplementary Data 2Brain disorders gene sets and genes. Differentially expressed gene lists were mined from the indicated publication or PubMed identifier (PMID)

Genes (14): ABHD14B ABLIM2 ARHGEF6 CPNE4 ENAH GPC1 HSPH1 NPM2 NRIP3 OR1E1 RXRA SCT SNTB2 TMEM95
Column: ncomms11173-s3.xlsx-Suppl_Table2_customGeneSets_gmt-Unnamed_316
Caption: Supplementary Data 2Brain disorders gene sets and genes. Differentially expressed gene lists were mined from the indicated publication or PubMed identifier (PMID)

Genes (17): ABHD4 AKT1 C6 CCR8 DGAT2 EP300 FAM171A1 FBXW12 G3BP2 ITGB4 PLD2 PPP3R1 PTPRN SCRG1 SPART TMED3 TNFSF14
Column: ncomms11173-s3.xlsx-Suppl_Table2_customGeneSets_gmt-Unnamed_317
Caption: Supplementary Data 2Brain disorders gene sets and genes. Differentially expressed gene lists were mined from the indicated publication or PubMed identifier (PMID)

Genes (17): AGGF1 BACE2 CAPN6 CCL2 DHRS1 EP400 FGGY GOT2 KIF5B MNMIP1 NCAPG2 OR4A15 PRKAR1B RHBDL1 SLC6A9 TCEAL5 TGM2
Column: ncomms11173-s3.xlsx-Suppl_Table2_customGeneSets_gmt-Unnamed_318
Caption: Supplementary Data 2Brain disorders gene sets and genes. Differentially expressed gene lists were mined from the indicated publication or PubMed identifier (PMID)

Genes (16): AHNAK BAG3 BTBD10 DLK2 EPOR FBXO8 FBXW12 FPGT-TNNI3K GM2A GNAI3 HDAC7 KCND2 KCNJ2 PKN2 PTPN3 REEP5
Column: ncomms11173-s3.xlsx-Suppl_Table2_customGeneSets_gmt-Unnamed_319
Caption: Supplementary Data 2Brain disorders gene sets and genes. Differentially expressed gene lists were mined from the indicated publication or PubMed identifier (PMID)

Genes (16): ATP2A3 CA11 CLTB DEPP1 EPRS1 IFNA4 IQGAP1 IRAK1 ITPRIP KDM6A MS4A4A NFYC POPDC1 PTPRD TBR1 TOP2A
Column: ncomms11173-s3.xlsx-Suppl_Table2_customGeneSets_gmt-Unnamed_320
Caption: Supplementary Data 2Brain disorders gene sets and genes. Differentially expressed gene lists were mined from the indicated publication or PubMed identifier (PMID)

Genes (16): ATP2B2 EPS8 FADS1 GUSB MRPS26 NFIX NR1D1 NRK OR51F1 PCDHB3 PRDX4 SAT1 SCN1B SLC33A2 VDAC3 WDR38
Column: ncomms11173-s3.xlsx-Suppl_Table2_customGeneSets_gmt-Unnamed_321
Caption: Supplementary Data 2Brain disorders gene sets and genes. Differentially expressed gene lists were mined from the indicated publication or PubMed identifier (PMID)

Genes (16): ABTB1 ALDH9A1 ATXN10 CPNE5 DHX30 ERAL1 FBXL7 HNRNPF LIN7B LRRIQ4 MRPL3 NKAPL PARP10 SERTM2 STARD5 TK1
Column: ncomms11173-s3.xlsx-Suppl_Table2_customGeneSets_gmt-Unnamed_322
Caption: Supplementary Data 2Brain disorders gene sets and genes. Differentially expressed gene lists were mined from the indicated publication or PubMed identifier (PMID)

Genes (14): CDH5 CPT1B ELOVL4 ERBIN FAM120B FBN2 OR6C2 OTOG PNPT1 POGLUT3 PPIB PSMB5 SULT4A1 TCEAL9
Column: ncomms11173-s3.xlsx-Suppl_Table2_customGeneSets_gmt-Unnamed_323
Caption: Supplementary Data 2Brain disorders gene sets and genes. Differentially expressed gene lists were mined from the indicated publication or PubMed identifier (PMID)

Genes (17): ADISSP ALKBH4 BMP8A CKMT1B CSF2RB ERBB4 NAT2 NPC2 RAB6B RHBDL2 SATB2 SEC61A1 SLC44A1 TMEM127 TMEM176A TUBG2 USP33
Column: ncomms11173-s3.xlsx-Suppl_Table2_customGeneSets_gmt-Unnamed_324
Caption: Supplementary Data 2Brain disorders gene sets and genes. Differentially expressed gene lists were mined from the indicated publication or PubMed identifier (PMID)

Genes (15): ART1 BCL7C EME1 ERCC6 FGR MAP3K9 MBD5 NRXN2 OR7E24 PON2 RPL37A SNAP23 SPARC STK32C SUMF1
Column: ncomms11173-s3.xlsx-Suppl_Table2_customGeneSets_gmt-Unnamed_325
Caption: Supplementary Data 2Brain disorders gene sets and genes. Differentially expressed gene lists were mined from the indicated publication or PubMed identifier (PMID)

Genes (14): ARFGAP3 BAG1 CBR3 CYB5B ERF HSPB6 KCNE1 PACSIN1 PLPP7 RAB6B SF3A2 STRADB TSPAN7 VDAC1
Column: ncomms11173-s3.xlsx-Suppl_Table2_customGeneSets_gmt-Unnamed_326
Caption: Supplementary Data 2Brain disorders gene sets and genes. Differentially expressed gene lists were mined from the indicated publication or PubMed identifier (PMID)

Genes (15): BAIAP3 CAMK2G DPP6 E2F8 EPC1 FXYD5 KRR1 NUDT10 PARP4 RFPL4B RNFT2 SLC1A5 SURF4 TRAPPC6B YWHAZ
Column: ncomms11173-s3.xlsx-Suppl_Table2_customGeneSets_gmt-Unnamed_327
Caption: Supplementary Data 2Brain disorders gene sets and genes. Differentially expressed gene lists were mined from the indicated publication or PubMed identifier (PMID)

Genes (15): ANKRD42 AQP10 CDKN2D ENAH EVI2A GGCX MLF2 OR52E8 PDK4 PLA2G7 PLPP5 PRSS3 RGS7BP SRGN YY1
Column: ncomms11173-s3.xlsx-Suppl_Table2_customGeneSets_gmt-Unnamed_328
Caption: Supplementary Data 2Brain disorders gene sets and genes. Differentially expressed gene lists were mined from the indicated publication or PubMed identifier (PMID)

Genes (15): ACAA2 DCAF1 DRAM1 EVI2B FAM229B HMGCLL1 IQCE LCN2 LTB4R NCALD NPC2 ODC1 RAB9A RNF208 TBCC
Column: ncomms11173-s3.xlsx-Suppl_Table2_customGeneSets_gmt-Unnamed_329
Caption: Supplementary Data 2Brain disorders gene sets and genes. Differentially expressed gene lists were mined from the indicated publication or PubMed identifier (PMID)

Genes (16): AARSD1 ARPC4 CEBPD CTSH DQX1 E2F4 ELAVL1 EWSR1 H4C5 LRPAP1 NCALD RANGAP1 RHBDF1 SLC29A4 SLC51A TRIP6
Column: ncomms11173-s3.xlsx-Suppl_Table2_customGeneSets_gmt-Unnamed_330
Caption: Supplementary Data 2Brain disorders gene sets and genes. Differentially expressed gene lists were mined from the indicated publication or PubMed identifier (PMID)

Genes (15): CACNA1G CTXN2 ECHS1 F2R F8A1 HES5 LOC101929773 MCM5 MTTP NDFIP1 NQO1 POU3F1 SAR1A WWC2 WWTR1
Column: ncomms11173-s3.xlsx-Suppl_Table2_customGeneSets_gmt-Unnamed_331
Caption: Supplementary Data 2Brain disorders gene sets and genes. Differentially expressed gene lists were mined from the indicated publication or PubMed identifier (PMID)

Genes (14): BTBD6 CMTM1 EEF1A2 FAAH FXYD2 HK1 MPPED1 PLAAT4 RIMS2 RPL6 SDC3 SYNM TGFBR2 TMEM163
Column: ncomms11173-s3.xlsx-Suppl_Table2_customGeneSets_gmt-Unnamed_332
Caption: Supplementary Data 2Brain disorders gene sets and genes. Differentially expressed gene lists were mined from the indicated publication or PubMed identifier (PMID)

Genes (14): AP2A2 ART4 CD99 CRTAP FADS1 FERMT2 MREG NAPG PAFAH1B1 RHOA RNF175 SERPINI1 SLC48A1 UCN2
Column: ncomms11173-s3.xlsx-Suppl_Table2_customGeneSets_gmt-Unnamed_333
Caption: Supplementary Data 2Brain disorders gene sets and genes. Differentially expressed gene lists were mined from the indicated publication or PubMed identifier (PMID)

Genes (14): ATP9A DCAF12 DDR1 FADS3 GOLGA7B JAM2 KIAA0232 NQO1 PDZD2 PIGQ PRKCA RND3 RXRA STIP1
Column: ncomms11173-s3.xlsx-Suppl_Table2_customGeneSets_gmt-Unnamed_334
Caption: Supplementary Data 2Brain disorders gene sets and genes. Differentially expressed gene lists were mined from the indicated publication or PubMed identifier (PMID)

Genes (13): AGA AKAP8L AKR1C3 FAM3A GABARAP H2AC8 HECW1 IMPA2 MEF2C PKD1L2 PROKR1 SCN1B TECR
Column: ncomms11173-s3.xlsx-Suppl_Table2_customGeneSets_gmt-Unnamed_335
Caption: Supplementary Data 2Brain disorders gene sets and genes. Differentially expressed gene lists were mined from the indicated publication or PubMed identifier (PMID)

Genes (15): COX4I1 FANCE FGD1 FSTL4 LASP1 LRP4 PECR PLXNB1 RENBP SERPINB1 SERPINH1 SLC22A17 SLC35A1 SPOCK2 XK
Column: ncomms11173-s3.xlsx-Suppl_Table2_customGeneSets_gmt-Unnamed_336
Caption: Supplementary Data 2Brain disorders gene sets and genes. Differentially expressed gene lists were mined from the indicated publication or PubMed identifier (PMID)

Genes (13): ABR AK1 AXL CARHSP1 CTNNA1 CTSB FBLN1 GYG2 OS9 PAM PDPK1 RAET1E SPOCK1
Column: ncomms11173-s3.xlsx-Suppl_Table2_customGeneSets_gmt-Unnamed_337
Caption: Supplementary Data 2Brain disorders gene sets and genes. Differentially expressed gene lists were mined from the indicated publication or PubMed identifier (PMID)

Paper: PMC4821887 (part 5 of 8)
